Paper: PMC4578952
Gene lists read by software from the paper's tables and supplementary files (Rummagene). Names were converted to human gene symbols, whatever the organism studied; row order is not kept.

Column: pone.0138653.s002.xlsx-BW_contrast-Pig_Gene_Symbol
Caption: as differentially expressed between the lung of HBW and LBW groups following microarray analysis (**S2 Appendix**)  Lists of Differentially Expressed Genes.(XLSX)  Click here for additional data file
Genes (29): OAS1, CD3E, SLN, MYOT, FAM110B, LEF1, MT1A, MEOX1, ISG15, TNNT1, OAS2, CA3, RAG1, CCL28, ACTA1, MYL11, IL1RN, SOD2, TCN1, DAD1, MUC20, CSRP3, CCL17, MYL1, CHI3L2, MME, GUCA2A, CA1, CCL25

Column: pone.0138653.s002.xlsx-BW_contrast-Human_Gene_Symbol
Caption: as differentially expressed between the lung of HBW and LBW groups following microarray analysis (**S2 Appendix**)  Lists of Differentially Expressed Genes.(XLSX)  Click here for additional data file
Genes (36): ISG15, OAS1, ACTA1, TCN1, HLA-DQA1, CCL28, SOD2, OAS2, MYL11, C1RL, FAM110B, DAD1, CCL17, HLA-A, CD3E, SLN, RAG1, CA1, MUC20, IL1RN, CSRP3, TNNT1, PRSS3, CD1A, CHI3L2, GUCA2A, CA3, MYOT, MYL1, MT1A, TRIM25, MME, CCL25, LEF1, MEOX1, CYP3A4

Column: pone.0138653.s002.xlsx-Susceptibility_contrast-Pig_Gene_Symbol; pone.0138653.s002.xlsx-Susceptibility_contrast-Human_Gene_Symbol
Caption: as differentially expressed between the lung of HBW and LBW groups following microarray analysis (**S2 Appendix**)  Lists of Differentially Expressed Genes.(XLSX)  Click here for additional data file
Genes (78): GK, MT-ND5, MT-ND4, RPL5, CDKN1A, SERPINE1, OASL, CA12, VNN2, CXCL17, MLLT3, SERPING1, CP, C1R, MTURN, GJA1, RPL11, MEST, CRISPLD1, RAB22A, NCOA7, TNFRSF12A, TIMP1, RIIAD1, EEF1A1, MUC4, SFN, RNF144A, IL1RN, VARS1, C1S, CRABP1, APOA1, CCL2, THBS1, PGC, MUC20, SOD2, PHLDA2, TRPM6, IL6, ABLIM1, SLC35A2, TCN1, GNG12, RERG, TGM1, PLEKHA7, FCER1A, IVNS1ABP, PLEKHA4, KRT7, ANXA8, CLDN4, NCKIPSD, GDF15, KRT18, PDK3, MEOX2, MT-CYB, KRT8, DDIT3, MUC13, MAT1A, POLR3D, MAP3K8, S100A2, ENPP3, AREG, PTGES2, CXCL2, PSMB4, MSC, POSTN, GSDMA, CHI3L1, MMAB, PLEK2
